Paper: PMC3724822
Source: Rummagene, which extracts columns of genes from supplementary tables. Genes are given as human symbols even where the study used another organism, and not in the table's order.

Column: pone.0069317.pdf-3-Unnamed_0
Genes (6): ATP5PF F2 F3 F5 F7 F8
